Paper: PMC9264488
Source: Rummagene, which extracts columns of genes from supplementary tables. Genes are given as human symbols even where the study used another organism, and not in the table's order.

Column: 10194_2022_Article_1449.nxml--Gene
Caption: 13.30 to − 14.60 mm was dissected out in toto, while we collected CSC (C1-C**2**)  Primer sequences obtained from the AutoPrime software (http://www.autoprime.de/AutoPrimeWeb) and validated on BLASTGAPDHc-fosnNOSCGRPSPIL-1betaIL-6TNF-alpha
Genes (5): GAPDH, IL6, NOS1, TFF2, TNF
